Gene lists read by software from the paper's tables and supplementary files (Rummagene). Names were converted to human gene symbols, whatever the organism studied; row order is not kept.

Genes (29): ADAM12, CLU, COL5A1, CRISPLD2, DICER1, DKK3, EIF3I, GRK5, IL11, IL27RA, KANK1, KAT2B, L1CAM, LAMB1, MLLT11, MMP1, NRN1, P4HA2, PIK3R3, RHOB, RNASE4, RPA1, SENP3, SF3B5, TGFBI, TIMM17A, TPM1, UQCR10, VLDLR
Column: v1.xml-TABLE_1-Gene_Symbol

Paper: PMC3842017
